Paper: PMC2941805
Source: Rummagene, which extracts columns of genes from supplementary tables. Genes are given as human symbols even where the study used another organism, and not in the table's order.

Column: v1.xml-Table_1-Antigen
Genes (9): GFAP DLAT MBP MOG IAPP GAD2 PTPRN G6PC2 MAG
